Gene lists read by software from the paper's tables and supplementary files (Rummagene). Names were converted to human gene symbols, whatever the organism studied; row order is not kept.

Genes (27): DNMT1 GPX1 ZEB2 RAB10 LILRB3 MYC CXCR4 UBN2 HOXA10 SALL4 HMGB1 CDX2 CCND1 YWHAZ MTHFD2 IRF2 DRAM1 JAK2 CD274 CYB561 PPP6C ZBTB20 MUC1 KMT2A PDK1 ARHGEF10L PFKP
Column: genes-16-00446.nxml-Table_2-Target

Genes (12): HOXD10 CNTFR AXIN2 PHF6 PTEN DAB2 RAB10 BTG2 KLF5 JAK1 INPP5D YOD1
Column: genes-16-00446.nxml-Table_3-Target

Paper: PMC12026923
